Gene lists read by software from the paper's tables and supplementary files (Rummagene). Names were converted to human gene symbols, whatever the organism studied; row order is not kept.

Genes (202): RRAD, DMKN, CDHR3, TMEM190, NME5, PLAC8, AKR1C3, BCAS1, AQP3, SPRR1A, CLDN10, MDH1B, MAL, CEACAM6, F3, C1orf87, DNER, SDR16C5, SLC6A14, MUC5AC, SERPINB3, CCDC81, EPAS1, SELENBP1, DNALI1, ERICH3, LTF, TPPP3, S100A9, TEKT1, SLC2A10, SCGB1A1, KRT14, TFF3, SPA17, SNTN, CLIC6, ADGB, ROPN1L, TMC5, ST6GALNAC1, ZMYND10, SERPINB7, PACRG, TMPRSS11B, OSBPL6, MUC13, LCN2, CEACAM5, CFAP96, CFAP206, BBOF1, TOX3, DRC12, AGBL2, C1orf116, TMEM45B, ZBBX, CDS1, FAM221A, ADH1C, EFHC1, MUC16, SCIN, PIP, CFAP90, TSPAN8, KRT13, DNAH9, CR2, CH25H, TMEM231, CFAP45, SPAG6, AGR3, IL33, SLC22A4, CATSPERD, MUC20, PPL, TTC29, CES1, ALDH1A1, ENKUR, C7orf57, OSCP1, ZNF750, SPMIP6, VMO1, CHL1, FAM81B, SPAG17, DNAH5, DHCR24, PPP1R36, MS4A8, MSMB, AK7, FBXO15, LRRC46, GSTA3, ATP12A, PRR15, RSPH14, CIMIP1, DRC1, SERPINB2, CP, KRT23, ADH7, SGMS2, DNAI2, KCNRG, SLC27A2, RSPH1, FANK1, BPIFB1, STOML3, SCGB2A1, SERPINB4, CD55, PROM1, DYDC2, RGS22, MSLN, ALDH3A1, PI3, S100P, RBM24, MORN5, NBEA, GABRP, SERPINB13, PIERCE1, ARMC3, TSPAN1, DAW1, CCDC190, CRIP1, TEKT2, SLC60A1, WDR49, NEK5, FAM3B, SPRR3, C19orf33, C11orf97, CCDC78, CDH26, GULP1, RSPH9, SERPINB11, CNFN, DYNLRB2, LRRC34, DNAAF4, ATP6V0A4, LRP11, ANXA1, CEP126, SCNN1A, SLPI, WDR38, CXCL1, AKAP14, PCSK5, PTPRZ1, DHRS9, NQO1, KRT4, LRRC23, CFAP126, DNAI1, FAM3D, CLMN, MUC15, SAXO2, AGR2, MORN2, CFAP263, DRC10, FAM216B, CLCA4, LRRC10B, RIBC2, RSPH4A, SPATA18, CIMAP3, CHST9, CXCL17, CFAP300, SLC22A16, CFAP184, CHST6, CCDC17, CAPS, CFAP299, UPK1B, MAP3K19, TTC9, SYBU, CAPSL
Column: DataSheet_3.xlsx-deg-down-mix-symbol

Paper: PMC11157084 (part 4 of 4)
